Paper: PMC6592166 (part 1 of 2)
Source: Rummagene, which extracts columns of genes from supplementary tables. Genes are given as human symbols even where the study used another organism, and not in the table's order.

Column: thnov09p4141s5.xlsx-Top100_UP-COL1A1
Caption: Supplementary file 4  Click here for additional data file
Genes (99): RPLP2, SART1, SH3BGRL3, PRDX5, HSPB1, SDF4, NR4A1, GDI1, RAB11B, JUND, TESC, LAMTOR4, AGRN, SLC17A9, LTBP3, BRD4, ATXN2L, NHERF2, CLDN15, MYADM, CHPF, SRCIN1, CEBPB, MARCKSL1, PNPLA3, HNRNPUL1, ARAP1, VWA1, GPC1, HTATSF1, TNPO2, MIDN, EBNA1BP2, SORBS3, NPW, COL3A1, CHKA, OAF, ASCC2, AMN, CKB, COL27A1, ELN, SCRIB, ERF, RBPMS, NCOR2, INS-IGF2, DPP9, CIC, TNRC18, MDK, COL6A1, DACT3, CEP68, IGFBP4, CNOT3, BGN, DLGAP4, NIBAN2, COL6A2, HMG20B, SPON2, NFE2L1, CSNK1D, SOD3, ARHGDIA, CAMSAP3, ZNF512B, LTBP4, SLC38A10, SNRNP70, ARHGEF1, SLC12A9, AEBP1, LY6E, COL1A2, EMILIN1, SCAF1, ASGR1, MUC3A, COL5A1, REEP6, BCAM, ANKRD24, PTMS, MLXIPL, CTC1, MYO15B, CHCHD10, ATP6V0E2, ATF5, TSPYL2, SEPTIN9, EPN1, NFIC, ZFP36, PNPLA2, GET4

Column: thnov09p4141s5.xlsx-Top100_DOWN-UAP1
Caption: Supplementary file 4  Click here for additional data file
Genes (99): ADGRA3, SLCO1B3, CFHR1, EIF3L, OXR1, MET, UGT2A3, PLS3, ERBIN, COPB1, OTC, F13B, HSDL2, KMO, GPR34, STT3B, AGPS, WASHC4, AGL, LTA4H, DMXL1, LTN1, LDHB, CFL2, SNX4, CFHR4, CSDE1, ENPP4, UGT2B4, UGT2B7, TRAPPC13, PABPC1, EIF2A, AQP9, SC5D, MTTP, PANK3, NMD3, UFL1, PIGK, ACSS3, HNMT, AKAP11, MBL2, CPNE3, CRYZ, CPB2, LEPR, GHR, UGP2, MBNL3, ESD, RICTOR, SLC40A1, EIF3E, FCHO2, UGT2B10, SLC41A2, NCOA4, CFHR5, MANEA, CSE1L, SKIC3, SELENOF, ELOVL2, AADAC, ABCB11, DIO1, PLS1, GLO1, ARHGAP5, HSD17B12, UQCRC2, TCAIM, IPO7, TNPO1, GGH, MAOA, DCPH1, SEPSECS, CAND1, LYPLAL1, RIDA, ANGPTL3, AGMO, MRPS35, ACADM, EIF4A2, SLCO1B1, ATP13A3, PRDX3, HSD17B11, TSNAX, CYP39A1, TMEM106B, ITPRID2, LARP4, MME, ATP5MK

Column: thnov09p4141s4.xlsx-LC001_up_73_sigGenes_log2TE-geneSymbol
Caption: Supplementary file 3  Click here for additional data file
Genes (73): PIGS, CHLSN, TIPE1, LRRC1, DGCR2, VWA1, NR1I2, COL1A1, ACAP3, WIZ, IGSF1, ADH1C, DOT1L, LOXL4, NOTCH3, SYDE2, RAPGEF1, INS-IGF2, TMEM129, RPS19BP1, SOX13, COL27A1, KAT2A, ZBTB7A, CD93, UBALD1, MYO1G, HMG20B, ATF5, JUND, NELFB, SLC12A9, CBX6, TNRC18, SYNPO, PXN, SNRNP70, CHD3, ACSM5, SPINT2, MKNK2, NFIC, COL3A1, THEM6, SH3GLB2, PER1, BRD4, GUK1, COL1A2, MGRN1, ERF, MARCKSL1, MDK, COPS7B, NCKAP5L, ZNF512B, MIDN, SEPTIN9, IL4R, MLXIPL, SNED1, DACT3, FOXK1, SNAP47, TSPAN14, RBP1, SLC35E2B, CLCN7, GPC1, MBD3, TNS1, COL5A1, ATP11A

Column: thnov09p4141s4.xlsx-LC001_down_194_sigGenes_log2TE-geneSymbol
Caption: Supplementary file 3  Click here for additional data file
Genes (193): ARFGEF1, INTS13, TOMM70, RPS13, H3C7, GMPR2, RARS1, RPL5, OXR1, EIF2AK4, LTA4H, RPL14, CUL4B, RPS29, CUL2, CCNC, RPL26, TMTC3, BTF3, BAZ1A, PFDN5, SLC40A1, RBM22, EPRS1, PDCD6IP, EIF3E, VPS13A, EIF2S3, HNMT, LTAP1, RPSA, RACK1, EIF3G, TTPA, INTS8, CS, RSL1D1, DAP3, RWDD2B, EIF2A, USO1, SEC24A, RPUSD4, NMD3, OGT, EIF3H, AHCY, GRB14, SLC25A5, COMMD6, ZBTB6, UAP1, EIF4A2, NPM1, RPL10A, ZDHHC4, RPS4X, RMND1, COX7B, MMADHC, ELOVL2, LRPPRC, UQCRH, COPB1, RMDN1, ASPM, HADHA, RPS25, CFAP68, DNM1L, HSPA8, COXFA4, TXNL1, SLC25A16, RSL24D1, CSDE1, LIAS, TRMT10C, DPH5, TRAPPC8, CCNG1, IFITM1, OLA1, PEX1, GBP1, THNSL1, DNAJB4, OSTC, RPL22L1, UBD, NUP35, TAF9B, RPLP0, VWA8, NDUFAF1, ZFYVE16, RPL37, CLNS1A, ELOVL5, MARCHF7, NR1H4, IPO11, PIGF, FBXO9, ZNF277, PPA1, ABCE1, CEP57, LARP4, COPG2, TPP2, EEF1A1, DELE1, RPL15, RTRAF, GBE1, GDI2, SEC11A, UGP2, RPL27A, PABPC1, IPO7, ZNF616, UQCRC2, PHF3, EIF3M, ACSM3, FNDC3A, STEAP1, CPNE3, PPIL3, RPS21, METAP2, PGM3, TRAF7, ORC3, RPS18, LETMD1, CAPRIN1, RABGGTB, HSD17B11, COX7A2L, CFL2, SWT1, NBEAL1, DIS3, BRWD3, IPO5, RANBP6, INPP1, IGBP1, RPL35A, FXR1, PSMG2, CSTF1, YEATS4, TARS1, RPL29, PWP1, NAE1, GTF3C3, PCBP2, SLC25A3, OMA1, EIF3L, ADPRM, IMPDH2, ESD, GAPDH, EXOC6, CCT8, SNX6, STARD4, PRIM1, IDE, TMEM14C, PPP1CC, CSE1L, RPL30, CEP192, NOA1, COPS2, VIRMA, VPS13B, HSPD1, ITPRID2, PSMA1, TMEM97, ATG4C, SMAP1, PMPCB, TCAIM, XRN2

Column: thnov09p4141s4.xlsx-LC033_up_151_sigGenes_log2TE-geneSymbol
Caption: Supplementary file 3  Click here for additional data file
Genes (150): CLN6, GNAI1, IGF2, OLFM1, SYDE2, NCAPG, RBM17, PNPLA3, ADPRM, MED28, SYS1, PRUNE1, SLC16A3, SNRPD1, RBM41, COG5, KLF4, GUK1, SLC1A4, ZNF7, VPS26B, MRPL2, LCAT, CLIP1, C1QTNF6, ZNF512B, JUND, SORT1, DGCR2, STRADA, SIN3B, CLASRP, TOP2A, CLCN7, ALDH3A1, BIN1, HTATSF1, USP31, EIF2D, CES4A, RUVBL1, TESC, TJAP1, STRAP, MRPS21, CEP120, CTC1, DPF3, RHBG, FOSB, TSPYL2, CCAR1, SLC22A11, NFATC1, RAPGEF5, VEGFA, ACKR2, CHCHD7, MRPS33, COMMD10, TRNT1, NDUFAF7, PXMP4, EBNA1BP2, CD2AP, NFIC, KANK3, WWC1, SMIM26, ENAH, MID1IP1, CHMP6, DNAAF5, TBCCD1, INO80E, CYTH1, ENOSF1, TSLIG3C, TBCE, ASAP2, RBM33, COG2, CRP, ZFAND3, FOSL2, MT1X, PABPN1, ASCC2, SLC9D1, PLXNA1, ZNF623, TYSND1, CELF1, RPP30, FBXL18, IFRD1, FNBP1, TMEM82, ABHD13, OGG1, CBX4, PRDX5, RRP7A, NOP16, ARFRP1, TP53I13, DNAJB2, PCSK5, TFE3, HMOX2, SYT12, CEP68, PTMS, GLA, RNF115, AASDH, MRPL10, IFNGR2, APH1A, DPM2, ERLIN1, DPP9, DHX57, TBC1D7, HS1BP3, UBAC2, CLN8, IFNAR2, HPS6, NOMO2, SART1, TXNDC12, MLXIPL, CRYAB, TNPO2, PRAG1, HNRNPC, CARD8, NOTCH4, MYO15B, GAK, CCNL1, FPGS, SH3BP2, WDR5, PPP4C, HIKESHI, GNA11, LAMTOR4, SEL1L

Column: thnov09p4141s4.xlsx-LC033_down_227_sigGenes_log2TE-geneSymbol
Caption: Supplementary file 3  Click here for additional data file
Genes (226): PROX1, SHF, TMEM14C, HNRNPH2, GSTA1, ADGRL2, ORC3, RTP3, TMEM135, ALG8, C1orf53, RSL24D1, SETD9, ZNF644, SERPINA7, JRKL, RPAP3, EEF2, LECT2, NCOA4, OSGEPL1, VNN1, PARP2, UPP2, AZI2, OAT, PABPC1, OPA1, MTERF3, SMG8, MTTP, RPL10A, USP27X, IDE, MECOM, UEVLD, PREP, NAIF1, PDE6D, MCM5, NOA1, NNT, HSPA9, TDO2, PFDN2, MRPL57, NT5C3B, DPH3, IPO11, HSPA8, ZNF84, CFH, BTD, RFC3, MKKS, MED11, MRPS11, COLEC12, SASH1, CCT2, MRPL50, UGT2B4, CFHR1, MTHFD1, PPP1R8, MBNL2, ZNF562, FANCF, DUSP11, MBNL3, HSD17B11, MSH2, ACAA2, PIK3R4, EEF1A1, SRD5A1, GEMIN5, SEPSECS, CIART, OTC, MANEA, TCAIM, TGFBI, RDH11, AKR1C2, ANGPTL3, GRB14, RAB14, VWCE, CDPF1, ME1, YIPF5, IDH1, FOXM1, NDUFA6, PIGK, DCN, VSNL1, DHRS4L2, NDUFAF2, STAB2, MPC1, RIDA, ABHD14B, CTR9, AOX1, WDR48, SLC2A2, SLCO1B1, WARS2, ZBED8L, CRBN, CYP2A6, SPINK1, SRD5A2, CNIH1, ADM, ZNF569, HPD, NEU4, CNGA1, TOE1, CP, POLR2G, NFASC, AKAP11, KLHL15, HEPACAM, AKR1C4, GATM, SAP18, HSD17B8, CD59, AAMDC, BLOC1S4, RNF181, SMC2, CAP2, ZNF24, SDHB, ZNF92, OLFML2B, BYSL, BCOR, SLC38A9, PLS1, OXR1, FASTKD4, NUDT7, GPR183, MAP1B, FMO3, HPGD, UCHL1, PNPT1, SNRNP27, PBLD, ADGRA3, EHHADH, LIPC, ADH1B, PFKM, EFEMP1, UGT2B10, GHR, SVEP1, GTF3A, RPL5, HLA-DMB, FTSJ1, LIMS1, MARCHF1, EBAG9, CYP3A4, H2AC6, RPL11, FASTKD1, CYP2J2, UGT2A3, YEATS4, XBP1, ENTPD4, COPS5, UXT, TMEM126A, ZNF420, CFHR4, MID2, ALDOB, CPS1, MOSPD3, PYGL, UGT1A9, CRYZ, TMEM209, PGM2L1, CEP112, MRPS18B, CYP7B1, UBE2T, SLC17A2, MINDY1, ADH4, MRPL45, MTPN, FMO5, LEPR, C9, MRPS35, CYP4F2, CAV2, PSMD10, PAH, DET1, RPL13A, FLRT3, TMEM70, SLC22A10, MTCH2, UQCRH, AP3M1, ESPL1, CYP39A1, FCHO2, PZP, UAP1

Column: thnov09p4141s4.xlsx-LC034_up_138_sigGenes_log2TE-geneSymbol
Caption: Supplementary file 3  Click here for additional data file
Genes (138): LAMB3, CRISPLD2, CTDSP2, GYG2, BCAT1, AKR1B10, SEMA3C, TM7SF2, COXFA4L2, GJA4, POP1, PDLIM3, ZC3H13, PLP2, MRPS31, OLFML2A, ICMT, CD3E, GSDMB, VWCE, S100P, SLC1A3, COMTD1, TYMS, SLC2A5, RRP9, VEGFC, WDR72, CHMP1B, WARS1, DOK2, FER1L6, REEP6, KIRREL1, COL15A1, PDZK1IP1, CD48, CCL4, EMP1, MRPS35, ADA2, EEF1A2, FCGR2A, NECAP1, CHRD, ZNF436, CREB3L4, MMP19, FPR1, CSRP2, SSC5D, STX5, SFN, IL27RA, AVIL, DHODH, RHOC, STS, CYP1B1, NKG7, F13A1, PYURF, SLC2A1, HSPA1B, HSPB6, KIF2C, CPEB3, ANTXR1, RIPOR1, TMEM161B, ATP2A3, CDK14, IL4I1, DDR2, TOP2A, CHST12, RBM41, GIMAP6, PTK7, ABCA8, ALDH3A1, TMEM141, TMEM98, TESC, PAQR8, PMP22, GSKIP, WWTR1, SYK, KLHL7, LTBP1, ZNF654, GIMAP4, EDIL3, PIGC, ANXA2, MUC3A, RPL15, ISG20L2, TMX3, MMP2, MS4A6A, SOD3, TCERG1, RGS5, ELN, C1orf198, MPHOSPH9, IFI6, RHOG, CDKN2A, BANF1, NAAA, SIDT2, NCAPD2, DNAL4, NEB, LBH, ASNS, THBS3, TNC, TOR2A, CISD1, FANCI, ALOX5AP, SMOC2, ECHDC1, C3AR1, PHB1, UQCRQ, SFRP1, BLOC1S5, CLDN11, CPXM2, POM121, VPS37C, ANKH, NT5C3B

Column: thnov09p4141s4.xlsx-LC034_down_155_sigGenes_log2TE-geneSymbol
Caption: Supplementary file 3  Click here for additional data file
Genes (155): ACAD11, APOM, ORC4, MAP1LC3A, NECTIN3, CUX2, VPS13A, ABCB11, DIO1, TECR, OTC, TENM2, F13B, TUBE1, CNN1, CERS5, FMO5, ENTPD8, SLC1A2, SLC3A1, AGMO, F10, ADGRA3, MBNL3, PPIL3, MUC13, PPP5C, NEU3, DIXDC1, AKR1C1, IWS1, PDE3B, RETSAT, DPH1, RELN, POLD3, UPB1, RMP64, TBCE, KGD4, MTX1, ADPRM, DBT, ACAD10, MBD1, FAM111B, UGT1A6, SMG5, ETFRF1, CDO1, CCNH, GGH, TIMD4, CTPS1, PMPCA, GCKR, ABCB6, PIGV, PROC, LRP2, MST1, SPAST, NUP35, ANGPTL3, CFL2, NRSN2, RNF170, GBP7, CIDEB, AADAC, RHBDD1, LIN7A, UCHL5, CYP2R1, ETNK2, KMO, WNK3, ESF1, FAHD2A, NCAPH, PEX3, SLC25A16, ATOSA, TMEM86B, PIK3R4, UBE2K, GSTZ1, SMOX, KIAA1586, UGT3A1, SLC25A15, CHD1L, AKR1C2, DDX10, PNPLA3, HPR, CDK8, MED8, RUNDC3B, ERLIN1, PHKB, TTPA, EDNRA, CYP39A1, PANK3, HAAO, THAP4, LCAT, NGEF, THAP9, AMT, LRSAM1, DEPDC5, CYB5D1, KCNMA1, RIDA, ABCA5, MRPS11, RIOK2, ACADM, PCK2, HYPK, ABCC2, ABCB1, ADAMTS13, GPAM, PRODH2, LIN9, UGT1A4, SUOX, AASS, GLS2, CYP4F3, KLB, NSFL1C, SLC30A10, SYT7, BIN3, BHMT2, FAIM, AKR1C3, ADAM28, DNAAF10, SPPL2B, TMPRSS6, ZNF441, NDC80, CFHR4, FMO4, ADGRG6, SMC5, SLC38A3, GTF2E2, NDUFAF2, NEK3

Column: thnov09p4141s4.xlsx-LC501_up_146_sigGenes_log2TE-geneSymbol
Caption: Supplementary file 3  Click here for additional data file
Genes (145): SLC52A2, PFKFB3, COLEC11, COL1A1, MVP, DPF3, ZNF865, BRD4, C9, EGR1, ARAP1, SOCS3, ISLR, FBRS, SH3BGRL3, ATF5, CYP2D6, ENG, VASP, SDC3, EMILIN1, SORBS3, SLC12A9, GLTPD2, SLC49A3, ZFP36L2, TTN, LAMC3, NXF1, ZBTB7B, CLDN15, MIF, ZC3H10, QSOX1, TSC22D2, ASGR1, LUM, CBX4, SH3RF2, RPS9, PTGDS, SLIT2, CYP2B6, INS-IGF2, SRCIN1, PTBP2, ARHGDIA, CNTLN, PHLDB1, MUC6, FASTKD4, LTBP4, HMGXB3, TESC, SFRP5, RPLP2, DEFB1, RPS16, FZD5, ADAMTSL3, CEBPB, LAMA2, JUND, LY6E, CHSY1, LIMD2, DCN, PARP10, PTPRS, KDM6B, KLHL7, PHIP, DPP9, ZNF444, IGF2, PSPC1, THEM6, ANO9, SF1, EHBP1L1, ELN, C7, DPT, CDHR2, ATP6V0E2, AGPAT2, FGL1, THBS2, RPL24, CHKA, BGN, TYSND1, CCDC88B, THAP5, LRG1, ANGPTL4, MARCKS, CXCL2, HAL, FOS, NPW, WDR73, MYADM, MARCO, CDCA7, AP2S1, AEBP1, CRP, TLE3, ZDHHC8, CXCL12, DEPP1, TOR4A, IGFALS, GATA6, HAMP, CC2D1B, MXRA5, C5AR2, IER2, JUN, MUC5B, SF3A2, FGFR2, HHIPL1, SMIM24, OGG1, CFTR, TINAGL1, ADAMTSL2, MT2A, OBSCN, DNAH11, SLC25A47, TSPAN8, ZFP36, ERF, MBOAT7, RHOF, MYO15B, FOSB, CDC42EP1, DACT3, MAP3K11, EHD1

Column: thnov09p4141s4.xlsx-LC501_down_190_sigGenes_log2TE-geneSymbol
Caption: Supplementary file 3  Click here for additional data file
Genes (190): DBT, DHX40, CDKN3, ETNPPL, STT3B, SCOC, LARP4, SKIC3, BCHE, IREB2, MRPL40, TMEM254, SLC40A1, NOL11, CALM2, GHITM, AKR1C2, ADH4, RANBP6, ECT2, WDR36, ITPR2, SELENOF, PIGK, DIO1, ESD, ARL6IP5, GHR, OTC, PRDX3, CFHR5, CHMP2B, PTP4A1, MRPS35, LACTB2, QSER1, MAT2B, HIBADH, DPP4, CXCL10, MAOA, IFIH1, HSD17B12, CPNE3, NBN, VPS13A, SEPSECS, IFIT5, NEDD4, SEC62, H4C3, ZFYVE16, CTH, FXR1, DNAJB9, EIF2AK4, GLO1, F13B, ATP6V1A, STEAP2, COX7A2, CCDC47, ANGPTL3, PANK3, LEPR, CCAR1, PLEKHA5, UBE2B, MET, CRYZ, GGH, POLR1F, IBTK, BAAT, IDI1, LECT2, SLC41A2, IPO7, SC5D, ENPEP, HNMT, TMED5, TNPO1, A1CF, UBA6, ACSS3, YTHDF3, CFL2, TPP2, HSPE1, GFM1, RAP2C, UGT2A3, DSG2, LIN7C, UGT2B10, PCNP, ABCB11, STEAP1, COPS4, NCOA4, MEMO1, ECI2, CDK1, ATP5MK, SLCO1B1, DMD, IFIT3, CPB2, THRB, TXN, EIF2A, DERA, RAB2A, PTPN4, RIDA, APC, ADH1B, SH3BGRL2, UGT2B4, NADK2, UAP1, HLTF, FRRS1, ADK, UGP2, C5orf15, MPDZ, RAB18, ATL2, PDK4, BKGD, SSX2IP, CTNNAL1, BLZF1, CCNG1, ZMPSTE24, LMBRD1, TMEM106B, PFN2, RANBP3L, KRIT1, FNDC3A, ECHDC1, BBS10, MRPL39, HSD17B11, GLYAT, AKR1C3, ITPRID2, MRPL47, AP3M1, SAR1B, DCPH1, PDE4B, CD320, CKAP2, PBLD, ALCAM, SULT1B1, UBE2K, BRAF, UFL1, CAND1, ACADSB, WASHC4, HSD11B1, PPM1A, PLS1, RORA, PLS3, MYO1B, SCAMP1, TRMT10C, LIPA, RICTOR, APPL1, IQGAP2, FMO5, COPB1, SLC2A2, DLGAP5, ZNF684, TMEM123, SLC1A2, CSDE1, RPS6KA3, VPS26A, SLC38A4, MCFD2

Column: thnov09p4141s4.xlsx-LC502_up_36_sigGenes_log2TE-geneSymbol
Caption: Supplementary file 3  Click here for additional data file
Genes (35): ENOSF1, UBE2M, LIAS, D2HGDH, INO80E, CYP3A43, CYP20A1, EIF4A1, RANBP17, TYW5, ZNF91, PARVG, ACTR3C, GET4, RBPMS, SLC35E3, LENG8, MTMR11, GFPT2, LIME1, SLC38A6, RPS20, RAB40B, CDK17, MYO15B, ITGA2, AVIL, GABPB2, PIGG, SLC22A25, CTC1, DAPK2, OBSCN, RPS23, OGG1

Column: thnov09p4141s4.xlsx-LC502_down_92_sigGenes_log2TE-geneSymbol
Caption: Supplementary file 3  Click here for additional data file
Genes (92): SLC6A11, COL5A2, SELENOK, C9, FTH1, LPA, MRPS18A, ADGRA3, SERPINA10, SLC22A12, SLC40A1, MAGEA1, FAT1, CLDN4, ABCC6, DUOX2, IGF2, GCNT3, MT1X, LSM3, SLC52A2, INHBC, S100P, FER1L6, SIAE, FTL, LSM6, MEGF8, ITPRID2, TOMM40L, PLA2G2A, PZP, CEP68, ARG2, ACACB, SCCPDH, MET, IFITM2, SLC22A11, FZD5, NQO1, KCNJ2, ST14, CYP17A1, LIPG, ZSCAN31, RBBP5, MUC13, EPS8L3, ALG5, ZNF438, FLNC, RDH16, EPB41L1, C4A, C8B, MT2A, PTMS, B3GNT3, CLRN3, TMEM63B, IL1R1, SLC31A2, OAT, C4B, TSPAN8, PLK1, RELN, DKK4, XPNPEP2, TSPAN12, C8A, SCYL1, AQP9, WNK4, ACSS3, MEST, ZMPSTE24, EEF1A2, CEBPA, CLDN2, ATP1B2, CYP39A1, CABYR, SLC29A1, DEFB1, IER3, PRLR, SNCG, HYI, ABCB1, ALDH3A1

Column: thnov09p4141s4.xlsx-LC505_up_130_sigGenes_log2TE-geneSymbol
Caption: Supplementary file 3  Click here for additional data file
Genes (130): TSC2, CHERP, MAP1LC3A, CNN2, INTS1, UBXN6, PDXK, CLDN15, CDK18, MTSS2, CKB, NECTIN2, GPC3, MEGF8, TNPO2, DPP9, FOXP4, PNPLA2, HECTD4, DNAJB2, WBP2, DDRGK1, AKR1B10, ESPN, SCAP, NCOR2, JUND, CCDC57, URM1, HDAC10, TBC1D9B, SNRNP70, LTBP3, CLASRP, RPLP2, REEP6, MLXIPL, CAMSAP3, CIART, EPN1, FN3K, RNF123, SDF4, SCAMP4, GET4, KMT2B, SF3A2, PLXNB1, TELO2, RAB11B, COL5A1, DDX39B, SIN3B, CCDC9, GORAB, NPW, TMPRSS6, RANBP10, VWA1, RRAS, NELFA, ASGR1, SLC17A9, FKBP8, HCFC1R1, SCAF1, IGSF8, ZYX, PRDX5, PTMS, PPP1R11, RFC2, HSPB1, ATP5MC2, ARHGDIA, COL6A1, CEBPB, ATXN2L, GDI1, IMPA1, ANO8, SREBF1, CHCHD10, INF2, PI4KB, TMEM259, LDLR, TMEM219, LRP5, HTATSF1, ZFP36, ARAP1, TSPAN4, SLC12A7, PLIN4, NFIC, NHERF2, SSBP3, SLC67A1, OAF, CTBP1, COL1A1, GSTP1, PIEZO1, CSAD, MBOAT7, IGFBP4, SYMPK, STARD10, RGS14, ATG2A, MRPS2, ATAD3A, MYO15B, MARK2, HSPB6, TP53I13, SH3GLB2, ISOC2, FAAP100, ATP5F1D, SLC25A39, BRD4, PER1, ZC3H3, INS-IGF2, DLGAP4, SIGIRR, SCRIB, SPON2

Column: thnov09p4141s4.xlsx-LC505_down_296_sigGenes_log2TE-geneSymbol
Caption: Supplementary file 3  Click here for additional data file
Genes (296): UAP1, EIF3E, HSD17B11, CROT, LIG4, PON1, ENPP3, CAV1, PJA2, EIF2A, CNOT6L, EVI2B, RNASE4, CSDE1, RPS6KA3, GLYATL1, KIF2C, LMBRD1, CCT4, LIN54, MFSD8, PLS3, RMDN1, DDX6, ACE2, RBBP8, ADGRG6, LYSMD3, SLC41A2, EEF1A2, TDO2, NDUFB5, GTF2H5, ZMYM5, MARF1, IDH1, SLCO1B1, AADAC, ZEB1, FGD4, FBXO11, DDX3Y, FRYL, SLC16A1, VIRMA, ASNS, OSBPL11, TMEM106B, RRM2B, LIN7C, PDCD10, LGALS8, MMRN1, PPP2CA, CFHR5, RETREG1, ITGA4, FAF2, AGL, SLC35A5, TRIQK, PCGF5, MSMO1, LMO7, TNPO1, IFIT3, TRAPPC13, RARS2, ASCC3, GSTA2, OSGEPL1, RBAK, TMEM14A, CHM, TMTC3, UGT1A9, TUBE1, ASNSD1, LMBRD2, CAND1, UGT2B15, PM20D2, ANKRD12, SECISBP2L, MPP1, BCHE, DYNLT3, TRIM31, GLIPR1, ZMYM1, CALM2, ABCE1, PCMTD1, MAOA, CD164, GNPDA2, TRIM32, DDX59, PCDH17, HSD17B13, ZC2HC1A, TRUB1, TBC1D15, ATL2, NPY1R, NFYA, SC5D, AGPS, UBLCP1, ZBTB6, IQGAP1, NSMCE2, TBC1D8B, RTRAF, SLC40A1, RDH11, CERS6, FABP4, EIF4A2, ADGRA3, P4HA1, PANK3, SPG11, ATAD1, UBA6, UGT2B7, CRBN, PIK3C2A, COPS4, SEC62, BKGD, GFM2, DIS3, RDX, KYAT3, CPNE3, ZNF277, LTA4H, DMD, NSF, AFM, HNMT, GHR, CAMK2D, HSPA13, UFL1, IKBIP, UGT2B10, RICTOR, RIOX2, MTMR6, SNX10, ZZZ3, RIDA, EFR3A, KDM7A, COPB1, FCHO2, DPY19L3, USP33, TMEM45A, LZTFL1, NHLRC2, SEC24A, LTN1, SLC1A2, ZHX1, HLA-DQA2, SELENOF, NUDT12, F13B, ALDH18A1, KLHL24, ERBIN, NEDD4, LACTB2, MBL2, NUCB2, AGMO, FTL, EIF3L, ZBTB33, MME, DCPH1, PREPL, PIGK, BTBD8, MCFD2, DENND4A, PNPLA8, PITPNB, RBM43, MRPS35, UGP2, FGL2, ARHGAP42, ENPP4, EEF1E1, ARRDC3, FAM114A1, ANGPTL3, GLRX, ZNF518A, A1CF, KIAA1586, P2RX7, PCM1, USO1, ACTR6, SEC24B, VNN1, LIPA, AP5M1, DPYD, MARCHF7, OTC, SLC4A4, SMC4, IPO7, SESN3, SULT1B1, DERA, ZNF770, MAT2B, LPAR6, TTK, EEF1A1, SLC16A7, RANBP6, LYPLAL1, DMXL1, CSE1L, LDHB, CLDN12, TTC14, RBM12B, ARL6IP1, MKLN1, GMFB, PTBP2, H2AC4, RO60, MANEA, MBNL3, USP9Y, SAR1B, TSNAX, JKAMP, CFHR4, INSIG2, PANK1, PSMA1, HCFC2, AASDHPPT, SKIC3, ATP11C, DCUN1D1, TCAIM, NMD3, CCNC, ZMPSTE24, ZNF143, FAM114A2, JMJD1C, RESF1, PRDX3, CLK1, NUFIP2, UGT2A3, LUM, VPS29, ZNF24, CEBPZ, ABCA5, CLIC4, SLCO1B3, RPL32, ARL6IP5, GPR34, AKR1D1, FTH1, CYP39A1, ACSM3, CFHR3, NUP133, NBN, ANLN, IDE, FPGT, FBXL5, SAMD9, HELZ, CASD1, CUL4B, ZNF451, COMMD8

Column: thnov09p4141s4.xlsx-LC506_up_108_sigGenes_log2TE-geneSymbol
Caption: Supplementary file 3  Click here for additional data file
Genes (107): MED18, TPRG1L, TPI1, IRF8, RCC2, SNRNP70, ARF6, AKAP8L, WDR91, TRAPPC3, ENPP1, ENOPH1, PTMS, S1PR1, SNU13, DCTN5, SNRPA1, RBM19, DPYSL3, SH3PXD2A, TMPPE, ITGBL1, PAK1IP1, SDHAF3, ABLIM3, RBM6, TCOF1, MASTL, UBE3A, EZR, CRNKL1, PLD2, NFKB2, MRPL20, EIF5A, VMA21, HCLS1, LRRC25, FANCC, GDI1, PEA15, HTATSF1, MED31, COMMD2, HECTD3, INS-IGF2, CCR1, ATP1B3, MANEA, KLHL18, GNG5, CKB, CPLANE1, PRDX5, ARF5, DNAAF10, DSE, CD93, TXNL4B, SEPTIN8, ITPA, PLK1, SAT1, IAH1, NOMO1, GTF2H1, THY1, GOLM1, ATP6V0A2, TOMM34, SRPX, FAXDC2, HSBP1, DROSHA, PITHD1, GBP2, P2RX7, ZC3H13, MYH11, NANS, MKI67, CCDC124, HARS2, TNKS, NUP88, PTK7, FNDC1, COL3A1, RBPMS, COL8A1, MAP2K3, TNPO2, TMEM50A, LIG1, RAB5A, MFAP1, ICAM2, GET4, SUSD2, STX4, PLCB1, ADAMTS2, MAPK13, PHF6, SRI, RFC3, DUOX2

Column: thnov09p4141s4.xlsx-LC506_down_161_sigGenes_log2TE-geneSymbol
Caption: Supplementary file 3  Click here for additional data file
Genes (160): SACK1D, DBF4, GNPAT, COMP, CCL19, SNAPIN, NFIL3, EYA3, INPP5F, SENP2, MPZL2, MRPS6, NUP153, FASTKD1, SNAP25, ENPP4, MAT2A, RADX, LNX2, EMC2, RPRD2, MAN2A1, ELAC2, TIMM23, KCMF1, BARD1, PIM2, UGT2A3, C5orf22, MRPL42, CYP4V2, AAMDC, ZC3H10, PSMD3, ST6GALNAC6, TPCN2, ING3, ATP9B, ATP13A3, MAD2L1, ATG3, AAAS, EVI5, PTRH2, FAM50B, FAR1, ABCC6, PRP4K, CAMLG, ARFGEF2, NCAPG, TTF2, LZTFL1, TVP23B, CLSPN, NEIL3, TUBGCP3, ATPSCKMT, DENND5B, CCDC86, ACACA, SERINC2, RAD50, TRAPPC10, DIP2C, BRPF3, CEP20, PLA2G6, CNPY4, TCF3, L3MBTL3, CD1D, RAD1, DTNA, GTF2IRD1, PKP4, HMGXB3, HSCB, ARID2, CHCHD3, ITGB7, SLC35B2, ARHGAP18, PANK3, KIF1A, SLC35E1, GET1, KSR1, SLX4IP, MSH2, SEC22A, ATP7B, REXO4, LIME1, CDK14, MTMR12, NIN, TTC5, ALS2, SOWAHC, LTV1, COG7, DYNC2H1, GALC, SHC2, MECOM, RAI1, STK25, CEP44, ITGA6, MME, SMG1, CLN3, PMS1, TM4SF18, FARS2, ARPC5L, ITPRID2, SIPA1, IRAG1, FERMT1, MTOR, ERBIN, DMXL1, ZNF776, PAFAH2, CHPF, CEP120, CCL20, KCNN2, MAGEF1, RIT1, UCHL1, B3GAT3, PNPT1, TPK1, SLC5A3, BTAF1, SAMD9, IGSF6, SKA1, MMP15, RPS6KA3, AQP11, TTC33, ATG5, BAZ1B, C6orf62, STK26, MRPS9, STARD5, IPMK, GALNT1, BUB1, OXR1, GTF3C4, AFTPH, SLC16A12, FGFR3, ARAF

Column: thnov09p4141s4.xlsx-LC507_up_163_sigGenes_log2TE-geneSymbol
Caption: Supplementary file 3  Click here for additional data file
Genes (163): INF2, DCPS, RXRA, NME3, CYB5R3, R3HDM4, RPS14, SH3BGRL3, TECR, ATP6V0E2, YPEL3, BGN, MDK, LRP5, MAST3, MIB2, MAP7D1, UQCC3, TTYH3, JUNB, SP5, PTGES2, SORBS3, TRIM11, ANKRD24, GDI1, WBP2, NDUFS8, SPON2, ZNF771, TCF3, LSM4, DPM3, NR4A1, SLC25A47, ANKRD16, CHCHD10, DACT3, CNNM3, SLC22A1, ATXN2L, OGDHL, CENPP, FUZ, NBEAL2, HMGA1, DEDD2, KMT2D, TCIRG1, RNF123, ANTKMT, ARHGEF1, MUC3A, JOSD2, UNC5B, GPAA1, RPS19, MYADM, CTSD, CLDN15, H2BC12, NPEPL1, HSPB1, SOD3, ZFPL1, SHISA5, GNPTG, MAP3K11, MUC6, BET1L, SCAND1, ESPN, PIAS4, CIRBP, MLXIPL, BRAT1, BAIAP3, HSF1, PRR5, RPS16, C15orf40, SBF1, PPP6R1, MOB3A, NR2F1, IRF3, DYNLL2, TPGS1, RASSF1, ZNF335, GPC1, ATG9A, SGSM3, CARHSP1, YIF1B, MIF, PNPLA2, SLC67A1, SAMD4B, ADAMTSL4, ATP5F1D, IGFBP4, COLGALT1, TRPT1, SLC52A2, ARHGAP23, PARP15, RPLP2, MYO15B, RPS5, LEMD2, RPL36, IER3, ARID5A, C1orf50, SLC38A10, GCGR, ZFP36, NPW, RPS15, ASPSCR1, ZFP36L1, TYSND1, PRDX5, SRM, AKNA, CNOT3, SIGLEC10, PRAP1, MRPS26, ARHGAP30, CEP68, LY6E, RUSC2, RNF215, SCAF1, KLF16, FKBP2, NAA10, VAMP8, SLC16A11, TOX2, ZNF503, LMF2, ATP13A2, SIGMAR1, FANCC, TNRC18, ATP13A1, ARHGDIA, PODN, TMEM219, PIEZO1, ADAM15, CXCL14, BAIAP2, DNPH1, RPL28, FKBP8, CDHR5, CEBPB, OAF, LMF1
